Gene lists read by software from the paper's tables and supplementary files (Rummagene). Names were converted to human gene symbols, whatever the organism studied; row order is not kept.

Genes (2109): EBF3, HDHD5, CYP2U1, CDK8, CDYL2, B3GNT2, HPCAL1, SEPTIN3, PPFIA2, GADD45G, ASIC1, PABPC4L, TRPC4, GRK5, ANK1, FAM133A, TLR3, NR4A1, NANOS1, PXYLP1, RAB3C, CCDC27, EPAS1, PMEL, LVRN, RYR3, ANLN, CDK18, CCDC63, HOPX, PMFBP1, ASIC4, VSIR, RASSF2, ITGA10, ZNF540, FBXO31, FMN2, PELI2, POLR3G, ELAVL3, BRCA1, ZFTA, HSPA6, CD244, RCN3, BRCA2, DDI1, CGNL1, KDM3A, CLMN, KCNN3, PCDHB13, GPD1, BDKRB2, GATA2, EBAG9, NOL3, LBH, H1-1, CTSL, ESYT2, PLEKHO2, PTGDS, ST6GALNAC3, SLC16A9, FANCI, STUM, MEGF10, KLF4, EPHB2, H2BC17, CREG2, ASNS, GIPC3, SNX10, PIP5K1B, STX11, KIF11, SMG7, PRRG4, PRSS12, CDH8, PRKG1, DDX25, GRIN3A, BICC1, AGPAT2, UBE2QL1, FBLN7, DDAH2, MANF, CALR, PEX7, PLEKHH1, CNN1, KCNJ8, TTPA, RRAD, TRIM9, SLC9A9, CTHRC1, KCNV1, SPINK5, EPHB4, PPIB, ADA2, PTGR1, FAM110C, MYCBP, SERTAD4, SLCO1A2, SYNGR3, SNTB1, RNF180, TUNAR, ZBTB37, ANO4, ATRN, SIAH2, KDM4B, IQGAP3, MTDH, ZSWIM5, MAST1, ZNF275, DNAJB9, NCAPG, RDM1, CHSY3, CCN3, KCNS3, RGS16, GPX5, GALNT10, BEND5, TNS1, ATP1A3, ZNF718, ZNF581, PKMYT1, CDC45, CDH4, HEXIM1, NR1D1, CASQ2, RRM1, ARVCF, SPIRE1, TFB2M, NAALADL2, IL17RA, PDGFRA, KISS1R, LSMEM2, CDC25C, FAM111B, MAL, GDF11, C1QTNF2, UNC5D, PPARA, PCOLCE, ARFGEF3, FLRT1, NLGN4X, BOD1, TMEM170B, EGFL7, DUSP6, KLHL4, ST8SIA2, TNFRSF21, KIF15, ADRA2B, DOK5, STARD8, SCX, MTMR11, SLC29A1, C4orf54, TOM1, MYCN, OGFRL1, NR4A2, SEMA3D, TSPAN7, FMOD, TKT, PLA1A, EPHA2, DEUP1, NSMF, ZFP57, TMSB15A, SPSB1, PCOLCE2, NDRG1, RAB39A, MAPT, PAK1IP1, SHC3, NOSTRIN, TSPYL2, COL24A1, HRH1, MYB, RADIL, HACD4, PLIN5, VASH2, RAB6D, CTDSPL, TMEM120B, CEBPB, MMP11, OSCAR, SYDE1, RYK, GBGT1, TSPAN13, GALC, KCTD16, ETV5, PRKG2, SERPINB1, CNTNAP2, CLU, BEGAIN, KRT80, G3BP1, MYRFL, PAFAH1B2, IGLON5, CCDC74A, KIF21B, MBNL3, GLI3, LAMA2, HMGN5, CDC14A, ESRRB, NPAS3, CFAP70, LZTS1, IPCEF1, CTXND1, INPP4A, RFC4, COL16A1, ITPR1, RRP1B, GRIA3, TRIQK, JHY, CHRM4, ERAP2, WNT11, CAPN5, CHST2, TEF, SUMO2, DERL3, CNTN1, CEP76, ATRNL1, HRH3, CCDC190, RNASEH2A, NDC80, LRRC43, LOC102724428, BLOC1S2, CC2D2A, IGF1R, GPR153, LGALS1, SYTL4, CAST, PLEK2, DKK1, ID3, SULT4A1, ADAMTS15, P4HA1, SNCB, SLC30A2, FLNB, BIRC3, NIPSNAP3B, NEGR1, FRMD3, MAN2A1, EREG, LAMP3, GPNMB, HYKK, CHAC1, MARCKSL1, PLCH1, DIRAS1, SGCG, EFHD2, GABRB2, TRPM3, IQGAP2, CCDC85A, C21orf58, WWTR1, PTPRN, ERO1B, VMP1, MAML2, TRPS1, SV2B, BRI3, TTF2, ESCO2, LETM2, TMT1A, H3-3A, PDE1B, GMPPB, KCNT2, NCCRP1, INSIG2, MGAT5, ANKZF1, DAPK2, PDIA5, CYP1B1, ABCB11, CYP17A1, TBC1D8, CXCL16, ZNF423, SEMA3E, CRYBG1, HHATL, CAVIN2, SCARA3, P4HA2, MKX, GAPDH, PPARGC1B, CRMP1, GALNT17, GABRG2, SV2C, KCNH1, NTS, LRRC4B, EPHB1, BCL11B, PDIA6, EFHC2, STRAP, CRACD, PPP1R18, PRR5, MVD, C9orf40, NXPH3, ADAMTS14, PTN, CDS1, RAMP2, ADSS1, SH3RF3, ACTN3, RPE65, KCNAB1, NMB, NCMAP, HSD17B14, AR, MEX3D, SDSL, NTN4, ECHDC2, RIBC2, DLAT, C1QTNF1, SLITRK4, RNF227, KCTD19, MAF, FOXP2, AMHR2, PCDH11X, MARCHF7, POGLUT3, VAT1, SYT1, H4C3, NPHS1, SCN3B, CCR7, ELK3, FOXD1, ARMH4, PAQR4, IAPP, GRM1, FAM89A, ARHGAP33, MED12L, RAB3IL1, KREMEN1, ALOX5, HS3ST3A1, DIAPH3, TRIM38, CDC42EP5, KCNMB1, DDX11, XKR5, COL2A1, SLC2A3, EPB41L2, PRDM6, AK4, LITAF, C1QL1, OIP5, RHOU, PLPPR1, RUMY3, JUNB, RENBP, SLC33A1, RIMS4, DLGAP5, LPGAT1, PIK3CB, KIF3C, KATNAL2, C3orf70, CLIC5, CFAP96, TNFRSF11B, REC8, SPC25, TPI1, KLHL40, NRBF2, EMP2, OAS1, ZMAT4, ANKRD33B, SP110, SYVN1, NIM1K, STAC2, COL7A1, SLC19A2, SMIM5, NR4A3, MYH7B, LPCAT1, SHISA3, ATF3, BHLHE40, KLHL29, P2RX6, CBLN1, C18orf54, CSRNP1, LMNTD1, MELK, IGSF9B, SCARB1, PKD1L2, SLC6A8, IMPG2, SLC5A9, CAV1, ISM2, KIAA1614, EFNA3, ARG2, P2RY11, RNF135, MTFR2, EHD2, SEC63, MLLT11, KLHL5, OIT3, PTPN14, RIPPLY3, GARIN1A, KIT, PRR16, KIF5C, PCDHB1, OVGP1, SHMT2, POFUT4, GALNT14, PLS1, ESRP2, ZNF774, KAT2B, DUSP7, OXCT1, XDH, PSD, AREG, SPTSSB, CIART, GRIK2, TFPI2, ERBB4, ATP2A3, MEX3A, DUSP8, MIPEP, ASTN1, DHCR24, C11orf21, TUBA1A, SLC34A3, MFGE8, MRFAP1L1, SGSM1, ANKRD34C, FAM43A, KY, ERCC6L, KIF24, H1-5, FOSB, MAOB, PODXL, GAD1, GADD45A, NRXN3, C17orf113, CNTNAP3, CERS1, DNER, THBD, GLTP, POF1B, EPOP, MMD, JUND, HMMR, OCIAD2, MYOF, CA3, DHX32, WFDC1, CDH11, POSTN, IFITM3, PARPBP, PLXDC2, RFLNB, NQO1, ASPN, CEBPA, TCAF1, SLC17A5, TSPAN32, HK2, MMP14, ADAMTS2, CDH24, SFT2D1, STXBP5L, ST7, RAP1GDS1, SLC2A4, TMEM179, EYA1, C5orf34, COPG1, PIERCE2, NEFH, SYNPO, HPCAL4, MYO16, FN3K, A2M, H2AC13, PDZD2, ARLN, TMEM40, PI15, ADM2, C1orf162, CHRNA5, KCNT1, TNNT3, GPR161, ANKRD13B, FOXC2, PDZRN3, RAG1, PRKCE, TMED10, MYO10, PGBD5, CD44, DAZAP2, PBDC1, SHC1, CENPW, ADISSP, ARHGAP29, COL11A1, B3GAT1, KLHL31, MRC1, PRUNE2, NOS3, PKNOX2, MAL2, OLFM3, HELLS, GPI, TLE6, VKORC1L1, TRAPPC2, NTNG2, TPRN, LOXL3, GPR156, KCNC3, MAGT1, MPV17L2, PLEC, TPRG1, MYDGF, TMEM74B, THBS1, SOX8, PHETA1, CHRM3, ABCC9, FRMPD1, MGLL, ZDBF2, MDGA1, TPPP, FMO4, TMEM106C, SLC25A13, MTMR1, CENPU, GRIK4, CABYR, ARHGEF4, NADSYN1, SLC35E1, YARS1, VSIG10L, MTM1, NUPR1, CDK20, RAB40B, LIG1, CCDC163, GLI2, GCOM1, KRT19, GPR19, CENPE, UGT8, SLC26A2, SPIRE2, NFASC, LINGO2, SCN2B, CERKL, DDN, KIF18A, GINS1, TIGD5, ZNF626, PRRT4, MAD2L1, PAPSS2, GYS1, TMEM38A, DGKK, CENPN, AKNA, TRMT9B, CCND3, PIPOX, TENM2, ADAMTS7, BRINP1, FANCA, RNF130, FRZB, FPGT-TNNI3K, GOPC, CYB561, H2BC4, PCDH19, PLOD1, PCDHB8, EGLN3, PNMA8A, MNS1, CENPH, RCOR2, RNASEH1, PADI2, DPCD, SFXN1, CLUL1, PGK1, RAB27B, EPHA3, EMC9, MDFI, SERTAD1, DIRAS2, STT3A, WIPF3, TECTA, GPRASP1, SLFN13, RC3H2, SNRPB, SLC24A3, MYH9, KIAA1549L, APOBEC3B, NEFM, AZU1, SYT10, SULT1C2, CIP2A, CSDE1, TMEM63C, CPXM2, FNIP2, PPP2R5B, KLHL13, PLCB1, HS3ST3B1, ATF5, XRCC2, TXNDC17, CDK1, DCP2, RAB3D, SUSD2, PRR5L, PLEKHA2, VTI1B, FBXO2, MEF2C, LEPROTL1, NAP1L3, CDC7, RHOB, ST3GAL4, OPCML, ELFN1, HJURP, TAPT1, RMI2, MYH7, SLC25A1, PLEKHA7, ARHGAP22, SCN8A, H3C1, GRIN2B, HERPUD1, LOC102723475, NDNF, CPXM1, ST6GAL1, LINGO1, PLXNB3, CNTFR, KCNG3, APOLD1, SLC6A1, NDST3, AP1S3, BTC, KCNS2, SP6, MMS22L, RAD18, SEC11C, CHAF1A, IL1B, MXRA5, MAFF, RAB9B, KSR2, COL15A1, TLL2, LARGE1, PCYT1B, PCLO, GCSAM, CCDC15, SLA, TMEM52, SLC35D3, GPRC5C, MAPK8IP1, GP5, SAR1B, ERV3-1, MSTO1, CYRIB, IL1A, EPDR1, B3GALT1, HMGA2, PPAN, XKR4, GRIN2A, PARD3B, ARHGAP25, E2F1, GOLGA8A, LRRC32, SUSD1, CPEB1, KPNA4, ZWINT, FCHSD1, RFC3, HSPG2, SBK1, HUNK, SLCO3A1, MAT1A, PDE4C, CTH, ZIC3, DOCK3, SPACA9, B3GLCT, ZNF703, RDH14, H2AC16, B3GALT2, NEFL, CNNM1, SC5D, ATP5MG, EYA2, UBE2T, ETV1, ACER2, ATP8A2, PKP4, NPR3, RAB3A, DALRD3, ADGRL4, CPA4, SLC12A8, FANCB, MX1, XIRP2, MBOAT1, ITGB4, SYNE3, SLC26A7, TNNT1, ERO1A, ZNF730, SLC28A3, IRAK2, SEL1L3, BOLL, PCDHAC2, INHBE, SSR3, MARCKS, SQSTM1, EGLN1, MAPK13, F3, ZC2HC1A, MCM2, DUT, PLCXD1, SMOX, ZCCHC10, CRB2, COXFA4L2, CCDC152, NUSAP1, GLIPR2, RGS9, RNF144A, RAB33A, MYO3A, EHD3, PTTG1IP, SNAI3, SPTLC3, MTBP, PRPS2, PCDHB10, JARID2, MINDY3, ATP6V1B2, ELOVL2, CDO1, THSD4, TIMELESS, PLB1, H4C1, NMI, SFXN2, PNMA8C, TSPAN33, GLUL, SEPTIN4, OTOGL, DACH1, SLC26A9, BSPRY, PABPC5, NPPA, EGR3, NMRK2, AMER1, SDF2L1, KCNA1, H2BC11, MESP1, IMPA2, LRP3, CLDN9, FRMPD4, PRIMA1, MCM7, SLC16A14, H2BC8, FKBP2, GMFB, IGF2, PPP3CB, ABCA2, IL27RA, PRTFDC1, CCDC18, H2BC10, GEN1, ZNF780A, MYCL, GPR158, GPM6B, NUP62CL, SLC25A19, CNNM4, NAV3, SLC45A2, POLA2, CCNE1, NRN1, RALYL, MAFB, TEX15, CACNA1H, P2RY12, TGFB3, TTC39C, MAP2, JUN, PCDHB15, GAS7, GDPD2, RTN2, SHISA4, THAP8, PTPRB, MEGF9, INPP5F, KNTC1, KDM6B, OPN3, ICA1L, CEP78, UPK1A, KCNIP4, KIF26A, OR13H1, ALDH1L2, SMN1, RNF170, ANKS1B, SS18L1, TENT5C, FEN1, DDIT4, IGFBP5, TMOD2, RRM2, FOXO6, MASTL, EXO1, SKA3, PLA2G15, BACE2, PAICS, CDK19, TMSB15B, BMF, TYRO3, RAI2, PRKAA2, PIK3IP1, EXOG, DNAAF3, NMNAT2, LRRC63, ABCC6, HTRA3, FAM174A, PIM3, ADCY2, PALS1, ABCA8, SHCBP1, HYOU1, FBXO5, ZNF695, RTN4RL1, SMOC2, OTULINL, FUT9, HLA-G, RUNDC3A, YIPF2, PTPRF, ABCC2, HHIPL1, SARDH, LAMP1, OLFM1, TAFA2, ATP2B4, TECRL, GLRB, ART4, CALB1, MYC, LRRCC1, ZNF738, SNCA, SPIN4, TNS3, RNF144B, MYO5C, SOX5, NCKAP5, VAMP2, RILP, LUZP2, CEP55, BIRC5, RND1, THSD7B, AMPH, KCNN1, GDNF, RRAGD, GBP1, MRPL40, CLMB, AGMAT, FOXF1, PLBD2, COL6A2, RASGRF2, UAP1L1, B3GNT9, SLCO4C1, SYT16, FAM167A, H2BC14, PLEKHH2, ATG9B, CENPO, PFKFB2, DHFR, ART3, ZNF469, MBP, CKMT1B, SAA2, SURF1, HGFAC, NRAP, SACK1B, PKD2, ROBO2, CYGB, COL9A1, TSPAN12, RAB6B, RNASEL, FIRRM, PLIN2, IFNLR1, ALG5, LOX, PREX2, GPR146, MINAR1, C8orf88, LRFN1, IFT25, CHST7, KCNA7, PLIN4, CMKLR2, MLLT6, CALN1, ST6GAL2, PTGIS, RGS4, H2AC4, MYBPC2, FAXC, PCBP3, SAMD9, KIAA0319, STAT4, CREB3L1, SLC2A1, PPP1R13L, NXPH4, MCM5, CCL28, AJM1, SP8, CEBPD, SH3TC2, NRIP1, MYBL2, RASSF10, SOX13, SLC25A42, KDELR2, TGFB1I1, DPYSL4, VWA1, STING1, ADCY8, DSCC1, CCNB3, FZD6, TENM1, KIFAP3, SYT9, RIN3, LACTB2, SMCO4, CD163, PLK4, HAPLN3, FOXN3, ZMIZ1, FBXO27, NENF, ADAMTS3, COQ10B, P2RY14, FITM1, APOBEC4, NYAP1, H2AC11, GALNT11, IL18R1, PFKFB4, DMGDH, DGKG, ENO2, H2AC14, DNAJC10, PLCE1, OSTC, LURAP1L, FRMD5, ACSS1, KLRB1, CAPN14, BCAT1, RWDD4, NEXMIF, PCK2, CRIP3, HSF4, CD226, EPPK1, NKAIN2, OPN4, MSRB3, GALNT13, GNG11, FAM124A, TMEM37, GPR157, MN1, EGR1, FICD, TRIB3, STXBP6, EGFL6, CTSV, VSTM4, RGS22, ZNF117, PTPRU, FBLN1, FBXO43, PPL, LYN, CALU, RAB6A, TEX14, ELOVL6, STON2, CARD19, PPFIA3, GULP1, TFRC, CENPP, ANKRD40, KBTBD13, SEC24D, IGSF22, ZBTB16, H3C10, LRTM3, DHRS3, INSIG1, KCNA5, ATP5F1B, OPA1, TMEM26, IKBIP, TTYH2, HSPB6, GPX3, PPFIA4, FNDC10, PRDX1, LRRC3, CCDC43, TMSB4X, NYNRIN, STMND1, COL8A1, DOCK8, RNF187, RPL39L, OPRK1, SLC25A30, RAPGEFL1, SESN2, C5AR1, SCRN1, C1orf115, SPON1, MYBPHL, VPS36, HSPB3, LPCAT2, NCAPG2, PRMT2IP, ADRB2, HAS2, PGAM1, RORA, TMEM47, ATAD2, BEX1, PPM1H, DDIT3, LNPK, SACK1H, CACNB3, IRF4, PAQR8, ACADL, SLC2A10, E2F7, PLXND1, ITGAX, ADCY3, TSPAN11, PCDHA2, FMO5, TSPAN9, LOXL2, MYO1E, ADORA2B, SNN, SLC16A3, WFDC2, MAFA, FGD1, LTBP4, CISD2, CELSR2, GNG12, NDRG4, RBFOX2, EDA, ARF1, ALDH1L1, ARL4D, ENG, ARHGAP32, SHISA2, RIMKLA, VEGFA, BCL6, NID1, CIAO2B, STAC, CSPG5, HSF1, SPINT1, SOX4, GINS3, METTL1, APRT, MTFR1, CHAF1B, FGF11, VWDE, GPRIN3, FANCG, SLC5A1, CNTN4, ATP2A2, CASP9, ZSCAN4, NKX2-6, CDC6, C1QL3, HPGD, PSAT1, HAGH, ARPP21, KCNIP1, GPAT3, LIMD2, EPB41L4B, EBF2, OGN, ARF4, ITGA7, SRGAP2, LRRC7, CENPI, AHNAK2, ANKRD63, CMBL, TMEM158, AKAP1, CENPK, COL21A1, MRM1, PFKFB3, CAMK1D, SVEP1, ARL4C, IRS2, C2orf72, SMIM13, ENO1, MAP2K4, VWA7, LCNL1, RUNX1, TUBB2B, LRRK2, FANK1, SLC4A8, MGAT4C, NRM, CLPTM1L, KLF16, WNK2, RNF208, CDH20, ERVMER34-1, ZNF467, PHF24, LRRTM3, PRLR, BLMH, BARX1, HRK, TMEM145, DNMT3B, STON1, GAP43, CXCL12, FLYWCH1, GSS, TCF19, UHRF1, CA8, ACP3, CYRIA, CPED1, BLM, RAD51AP1, FRMPD2, FERMT1, CFAP74, PDE3A, KCNQ4, C14orf132, BNIP3, MCM3, SLC4A4, PIWIL4, MRC2, DUSP10, STAT6, YPEL1, PHLDA1, DCBLD1, TMPPE, HLA-DPA1, GDF2, H3C12, ENAM, DAAM2, UBE2D2, GPR37, RHOD, PSMA4, AMPD3, MYLK3, TAFA5, BIN1, ADRA1B, MSMO1, TBC1D9, SYT14, KNL1, APOB, PBK, ALDOB, ULK4, ACRV1, UNC79, SDC1, HAGHL, EYA4, WDHD1, ATP5MF, GPR27, H2AC12, SCARF1, ADAMTS20, SYTL5, INA, BBC3, FAM184A, ASB9, RELN, ZNF578, MORC4, C3orf52, LGI2, CLEC4C, ASRGL1, CRABP2, FGF13, TMPO, FAS, NUCB2, LAMC3, NALF1, AUNIP, GNAO1, OLFML3, PTPRH, FAM111A, GNL3, TTC17, DEPDC1, LGI4, ZMIZ2, MCM8, ANGPT1, NECAB1, ZWILCH, PPP2R2C, CLCN5, ARNT2, KIF23, CASQ1, DHCR7, PLSCR4, ZNF66, GINS2, SULT1E1, SNAP25, SLC44A5, HM13, TUBA4A, ATAD5, GREB1L, SLC35A5, CKS1B, ZBTB7C, NTN1, IGFBPL1, HBS1L, MCOLN3, DYNLT3, PTGFR, C6orf89, ZNF367, SYNDIG1, ANO7, CDC14B, CD274, BNIP3L, UBL3, UBOX5, FANCD2, TANGO2, CASTOR2, FOS, TMEM121B, SEMA7A, PGM2L1, SMC4, KCNK3, SERTM2, SH3RF1, IRF9, MYBL1, KLF9, H2AC6, GGH, H2BC7, CCNE2, CDK5R1, HSP90B1, GNB2, GCNT4, H2BC9, PCNA, SLC39A9, CIT, BICDL1, GMNN, ARHGEF28, TMED9, CAMK4, ERBB3, BLOC1S6, DOK3, FXYD2, CYCS, MYOZ1, TDRD9, LOC400499, AFF2, GINS4, TMTC1, PODXL2, TMEM65, PDCD4, RASL10A, MSS51, PCYOX1, C11orf96, MAP7D2, PFKL, PVR, FAM162A, RFTN1, ABLIM2, B3GALT5, CACNA1E, PLAC8, COCH, PPM1E, ECM2, CHST3, POLQ, DNAL1, ARRDC2, MCM10, COL6A1, SERPINF1, RNF224, CDKN3, WIPF1, PLD5, HTR4, HSPA5, PLEKHG1, MBTPS1, NHSL2, MIDN, CMPK2, RSAD2, TPM2, TSC22D4, SPMIP5, ABRA, GDA, XYLT1, IL4R, GADL1, TBX10, DIAPH2, CLCN2, PCDH10, CD24, TRHDE, ANKRD45, CD200, HMOX1, NEDD4, ARAP1, COX6A1, ADAMTS8, LIPG, MIXL1, TRH, DAB1, TGFA, SLC7A11, WT1, KCNQ3, TPBG, STC1, CNN3, STRIT1, CERS4, SLC35G2, PLA2G4C, LRRC2, POLR2M, ATP9A, TUBB4A, FRMPD3, TK1, SLC7A7, SBSPON, KCNE2, H1-3, CYP7B1, APBA2, ADM, CCNG2, CD1D, CASKIN1, SLC38A3, WSCD1, UST, SLC7A5, KCNC4, PDLIM3, CSF2RA, MCTP2, TMEM132B, NEIL3, ERICH1, RAB20, KCNJ16, TAGLN, TMEM35A, F11R, SASS6, SYK, PURG, SRPK3, TXLNB, GPR173, NUAK1, DEPDC1B, DDX41, ITGB3BP, NAB2, ARHGAP18, NOG, TNIP1, DGKB, UGP2, LMAN1, LTBP2, TXNIP, PNRC1, RHOBTB2, NHERF2, CFAP77, WDR49, SLC29A4, SLC6A17, POU6F2, GPER1, CRHR2, POLE2, XBP1, CYLC2, HCN2, MYADML2, LYPD6, ACTA1, E2F2, WDR17, FSHR, TPO, TSPEAR, APLN, HCN3, FBLN2, NUS1, LTK, COL25A1, COL6A3, BSN, ANKDD1A, KLHDC7B, CNRIP1, RRM2B, ESPL1, FRRS1L, CPNE2, SPTBN4, SNAI2, N4BP3, INSYN1, SEZ6L2, SKA1, TNNI3, MFAP4, ZNF681, FAM216A, GABRP, PIR, STARD4, ATP1A2, CYSRT1, ELMOD1, NRXN1, EMID1, PAG1, SH2B2, SCN2A, HTR1B, CDCA7, FAM43B, TOMM20, ATP2B2, MND1, HDX, C4A, RTKN2, SHROOM4, LIX1, RAVER2, ADAMTS9, H4C4, SPOCK2, TXNDC11, ETNPPL, COX6A2, DVL1, FAM107B, RAP1GAP, TIMM17A, NLGN3, ZNF724, DNAH11, SLC2A2, GMPPA, SCD, GYG2, SEMA6B, COL18A1, DMBT1, EHBP1L1, PIP4K2A, RBP7, PKIB, PYGO2, RERG, EDIL3, TCP11L2, ESRRA, FKBP7, EMB, C1orf105, RFC2, PAPLN, L3MBTL3, TMEM108, GJA1, DYNLT5, L3MBTL4, NEU1, AFAP1L1, CDH6, FAM171B, PNRC2, KLHL38, ZCCHC18, PFKP, DSCAML1, FOXO3B, CCP110, SERPINI1, GALNT16, TSKU, OSBPL2, GALNT6, H2AC21, SERBP1, HLA-DRB1, GPSM1, AMMECR1, DAPP1, DSN1, SPTBN5, RAB27A, PRMT6, BOC, CERCAM, MRPS12, FGF10, TTC9, MXD4, ZC3H12A, CENPM, MAGEE1, TMEM45A, CDCA5, RANBP3L, DNAJB11, AURKB, CRACDL, FAM53B, CDKN2C, CCND1, MCUB, HNMT, DTD2, WNT3, CANX, DRAXIN, PPP2R1B, CX3CL1, KIF3B, MNMIP1, SDK2, SGMS1, CFAP251, IGSF1, LDHA, MKI67, GALNT5, PIM2, ZFP36L2, NSF, CPQ, LOC122539214, NFATC1, PITPNC1, TACR1, ASPNAT, MGST1, CNOT8, TMEM178A, PHTF2, TBX15, NOX4, GNG7, HFM1, SORL1, ACKR3, ARID5A, SERTM1, MYO6, GABBR2, C1orf198, SPN, KIAA0930, ONECUT2, H3C8, KIF4A, CLSPN, PEAR1, TNC, DNA2, BLVRB, BRINP2, GGA2, FRMD6, RNF152, EZH2, CRHBP, HRH2, CASP7, ARK2C, RBM11, MPP3, PDLIM4, PAK3, ILDR2, TPBGL, CNOT12, PRIM2, FGF7, THAP11, SYT7, GPR137C, MAMDC4, SHISAL1, SARAF, KCNJ11, C5, CDH3, BTBD8, HSPA2, ITLN1, SLC5A12, TMEM86A, SGO1, TRIM58, ITGB8, KCNA4, H3C7, VEGFD, POLRMT, CX3CR1, RAPGEF5, DUSP26, STC2, ZNF395, OTUD7A, DAPK3, TFPI, KEL, RUMY1, LRRN1, FAM110B, C4B, LMO1, ASB11, DNAJB5, CKMT1A, GFY, TUBB2A, CMTM5, IL6R, GDF10, ZNF732, ORC1, BNC1, ANKRD44, EDEM1, WSB1, MRAP2, PUM3, CADM2, MCM6, FBXO32, SEMA5B, ARHGAP45, TRIM62, NDST4, ARHGAP20, MTMR14, TRAM1, CA9, SLC22A23, SRGAP3, COL22A1, TRIP13, C10orf71, MYOM3, MORN4, FMN1, NCAPH, WWC1, CHEK1, YDJC, GREM2, DUSP2, APOA1, WDR54, TACC3, TYMS, NEMP1, PITPNM2, KCNIP3, CALM1, SMIM1, IL31RA, NSUN7, GREM1, SMAD6, AGPAT3, PCLAF, USH2A, PNCK, KCNJ4, PJA2, IFITM2, SPC24, SCD5, HSDL1, TOX, MISP3, ASF1B, IRAG1, DTL, SORBS1, OCEL1, DDIAS, CDCA3, GFPT2, CACNA1I, COL11A2, ARRDC4, LY6E, PPIF, CSGALNACT1, ATP2A1, PLAUR, SPAG4, SEMA6C, NAV2, PPP1R1C, PCDH17, KNDC1, SESN3, SLC5A3, ANKRD6, MYL2, ACE2, SIK1, MEGF6, TLE4, BUB1B, GRAMD1C, ZNF556, RGS2, SLC27A3, MEX3B, PIK3R3, DBP, SERPINB4, WSCD2, GBE1, ADAM12, PPP1R12B, RASGRF1, GRSF1, RRP15, CNTN3, EME1, MYO7A, TMEM151B, PAK6, KIF14, CKAP2L, SERPINE1, KLHL25, BHLHE41, BRIP1, ITGB3, ABCA4, C4orf50, MT3, TMEM150C, VKORC1, IGFBP3, CALHM5, SEPTIN10, IGFBP2, DUSP5, RASA3, H4C2, WDR76, TMEM87B, PAK1, GSTCD, LHFPL1, LIPI, PLAU, GASK1A, SCN4B, LRRC14B
Column: 41467_2024_54296_MOESM12_ESM.xlsx-Sheet1-symbol

Genes (965): SLC16A11, KIF1B, GMPR, FXR2, NABP2, DBX1, TCTN2, DPCD, NPM2, GORASP1, HILPDA, TAGLN3, PITX3, SDR9C7, HBP1, STN1, CHRNB2, BCL2L2-PABPN1, CFL2, BZW1, KCNIP2, CALU, CA12, ATP5F1B, RMND5A, MRPL47, SLC39A14, AGO2, CAMK2D, KCP, TMED8, PI16, POLL, MYO1A, PPIL1, TBC1D31, ASGR1, CMTM5, RCC1L, CPNE5, CD96, TLE3, BRPF3, POLR1A, LRP1, NT5C2, APOF, FBXL22, ARSJ, JMJD1C, PDGFRL, REEP3, OSBPL6, METTL18, IL6R, EIF5A, EFNA1, STK38, CYB5D1, ADGRD2, OGFR, KRR1, PCBP1, ZHX1-C8orf76, NRBF2, LEMD1, C1orf185, KIF3C, ADAR, HNRNPA0, ZBED2, TTC21A, SLC45A3, NR6A1, CCDC92, TSPAN33, INSYN1, PPP3CB, AP1G2, ACTR2, KANSL1, PPFIA4, ZNF639, TTC39A, SPEM2, GIMAP4, TBL3, WNT8A, GOSR2, GLS2, TYW2, CCDC136, SLC50A1, AP3M1, PRMT5, CDH24, ZBTB39, PTK2, SMIM34, TMEM176A, UBE2Q1, FLNC, CD68, RNF144B, ADRM1, CHIT1, RPS21, NDUFB10, ZBTB1, AVPR1B, NACA, PRKAR2B, FAM53C, SYNPO2L, CENPE, BCL2L13, OVGP1, SLC25A26, ASGR2, RILPL1, CFAP70, RPS10, FERMT1, ANGPTL7, OLFML2A, CASTOR2, HSD17B6, AGAP5, CALHM1, ZBTB7B, RBM45, PPRC1, MTUS1, IRAG2, IQSEC1, FTCDNL1, ANXA4, SLC7A8, MYOZ1, CEP85L, SLC41A1, FGF11, CLEC10A, NUDT3, CHD3, BCL9, CAND2, FGD2, EFS, LAMA5, PHLDB2, IGFALS, DDX55, MAGI1, TAB2, VASH1, SRSF3, NEK6, KCNJ16, SYT2, TTN, GRM4, MEIOB, SLC22A13, DEMA1, CHRNA1, CPSF6, NME5, COL9A3, NAV2, ASPRV1, ZNF598, WDR77, NUCKS1, FMO3, IRF5, TPM1, MYH7, CD8B, FMOD, PLEKHG3, NSMCE2, KCNN2, NOLC1, METTL2B, CDC25C, OPN1SW, RABIF, PHYHIP, JAZF1, JPT2, ADAM15, RAB29, GIMAP1-GIMAP5, ELAC2, SMIM8, RBBP8NL, MKRN2OS, SLC60A1, WDR86, SFTPC, XPO7, PPP1R3E, ABCA3, LINC02210-CRHR1, RNPS1, PCM1, SPEM1, SHC1, VNN2, PM20D1, KLHDC8A, DTNB, FKBP7, SOX15, ZNF664, CCT4, NR3C2, GLIPR1, SQLE, CIRSR, AOC1, TYW5, PJVK, NAA38, TAAR1, SPDYE12, MROH9, C2orf42, E4F1, SPRYD4, OGA, TNFSF12-TNFSF13, CDKN1A, SUN1, SELE, KDM3A, SSPN, ARPC5L, NOXRED1, KRTCAP2, CTSE, ZDHHC22, PDGFA, GSTZ1, TEDC2, C14orf119, ETV1, MRGBP, BCL2L2, CHMP3, NHLH2, ATP1B2, NUAK2, HRURF, AOPEP, ACKR5, MFN1, MYOT, MYBPH, ESR2, ZNF292, CISD2, HAUS4, FANCC, KCNJ5, ZSWIM8, NME3, PSMB11, SMO, PDCD11, HRH3, HERC1, GLIPR1L2, NEURL1, PLSCR3, SH3PXD2A, CD276, TBC1D21, ARMH3, STAT6, ARHGAP44, KDM6B, GJA8, C1orf162, SAP30, IL25, AAK1, FAM91A1, CEBPE, LAT2, SPMIP1, NEURL4, SLC22A14, NR3C1, NGDN, NPW, PABPN1, USP18, FGD4, BLID, GTF2IRD2, NR5A1, SPEM3, ITGB3, ANK2, BCAT1, RBM19, DIDO1, KCND3, USP54, GPER1, FOCAD, PKD1, GIMAP2, TMEM102, CRYGN, RCAN1, CENPS-CORT, DNAH2, LRRC37A, FASTK, BOD1, ASIC3, KLHL12, ZFAT, GAREM2, MPDU1, MIP, NTHL1, ENTREP3, GIMAP1, FLAD1, GTF2IRD2B, EFNA3, PAN2, TMEM40, RPS12, YARS2, RPL26L1, CHRAC1, HSPA9, DDX20, DRC1, WNT3, ATP6V1F, SCN10A, AGAP3, MAPK8IP3, PTX4, NHERF2, KCNN3, PBXIP1, NCF1, THTPA, ACVR2A, SPRED2, CREB5, HSPA2, CNPY2, RNF41, DNAJC9, PPIL4, BDH2, ANKRD52, AKAP6, KCNJ1, SRP54, SLC24A2, USP13, CDKN2C, ACTL6A, ARL17A, LRRC74A, NAB2, KDM5B, TMEM63C, ENPEP, COX19, INA, BARX2, C8orf76, IGF1R, RBMS2, RARS2, GPS2, UNCX, CIROZ, RPEL1, SLC35A1, TIMELESS, NDUFB5, ZBTB4, CASZ1, EYA4, SLK, FBXO32, RHEX, CRAMP1, PLCXD2, POLR2A, ABHD10, HCN3, RPS10-NUDT3, TMEM88, NUDT18, GNB4, BEST3, CAV1, CIROP, EPHA3, CHCHD1, PRKAR1B, ANXA7, SLC9B2, ZBTB25, USP34, KIFAP3, ADGRF3, BTG2, GLIPR1L1, ATG9B, SACK1A, FGL1, SCN5A, MTCH1, PKLR, ETV7, SORL1, NHLRC1, MYL4, CASQ2, CORT, ZFAND2A, SPPL2C, H2BK1, CALHM2, RAF1, PACSIN1, FAF1, GARIN1A, ARNT2, NMNAT1, TMPRSS7, GJA5, DCST1, JPH4, TUBA8, SYNE2, GALNT7, PSMB5, WIPF1, HAGH, SLC2A9, CEP68, SGCG, ILRUN, ORC4, TNK1, LENEP, PLEKHA3, TMIGD3, STC2, CAPZA2, CKS1B, SPTSSA, HTR1E, KCNMB3, ATP5MK, VNN1, FIRRM, TRAF7, COQ10A, GIMAP5, CTNNBIP1, SRM, DUS4L-BCAP29, LGI3, HMGB2, ABCF2, SLC26A4, RNF103-CHMP3, GIMAP6, ADK, ADIPOR1, SENP3, MTX1, GPR146, GFER, WASHC5, CHN1, EFCAB13, NDST2, WDR48, TAF5, C14orf93, PPP3CC, NPAS3, NEO1, CS, TDRD10, DMTN, VCL, OSBPL2, RPRML, SAT2, TATDN1, TPMT, CNTROB, COG5, TMEM65, RFC2, REEP4, KCNE1, KIF13A, KCNH2, SPATS2L, RAP1A, WDR1, TES, DCST2, NAP1L1, RAD23B, NAT1, COMMD1, HS3ST6, SCAMP3, ARL17B, AOX1, KDM3B, PIM1, SERTAD2, EIF4A1, BNIP5, CAV2, MSS51, PTCD3, RBM23, CLK2, PYGO2, ACP6, DNAH10, RNF139, IMPDH1, TCFL5, ASB10, KLHL3, THBS3, NR1D2, SPDEF, CTDNEP1, AJUBA, TRAPPC9, ELK4, NUBP2, PCGF6, MTG2, GET4, SNRNP27, BRICD5, HPS6, TNFSF13, ZFHX3, MXD1, GATA5, ABCF2-H2BK1, WDR38, BCL2A1, SLC17A9, PRELP, RAB7B, EGR1, PRMT3, CAPS2, TP53AIP1, SLC2A4, BMP2, MAPT, RPS27L, NTAQ1, ADAP1, SMARCD3, ACIN1, C2orf69, CSRNP1, RNF212B, PLEKHM1, INKA2, RBM28, XYLB, SUMO4, FGF8, CEMIP, ATP6V0A2, DPM3, DENND1A, GORAB, RDH16, CFAP206, ADORA1, GGTLC3, THRB, NFU1, RAB10, DSTNP4, STH, NGB, LRIG1, ERGIC1, AHSA1, FAH, POMT2, PXT1, MRPS16, DNM1L, PIWIL2, CGA, CHI3L1, CIPC, FAM177A1, BID, GTF2IRD1, ATF2, DRC11L, FAM13B, DFFA, PRIM1, ATP6V1E1, CREBRF, MYOG, OPTC, PKD2L2, HADHB, PDE11A, PRMT9, CLCN7, STAT2, DERL1, PEX26, MRPL35, GTF2I, FLI1, CTIF, TMEM95, SNRPC, CHPF2, LSM14B, UBE2D3, HTATIP2, TNPO3, SRGAP2, FGF17, SELENOI, FBP1, TP53, MASP2, NEMP1, PCYOX1, GID8, YBX2, SCYL3, FBXW4, YEATS4, RIMBP3, ST7, REEP2, PEX14, ACADVL, NOS3, IL23A, PTGES3, TMEM191B, CENPS, MANBA, HADHA, WNT9B, RAB8B, CYB5R1, BLACAT1, MLN, MTHFS, SGO2, ZHX1, GARIN1B, EFNA4, EIF2B1, KCTD20, ECD, PHLDA1, GINM1, PHF23, CTXND1, TMED2, IFT140, TMEM204, VANGL1, FRS2, ZFAND6, ELP5, EAPP, MYLIP, MYH6, PNPLA1, RPL3L, KCNAB3, ATXN1, SNRNP35, TMEM184C, TSEN2, GUCY2D, LRRC37A2, PSMB7, C6orf163, CHLSN, ZMAT3, LACTB, ORC3, EPS15, RNF227, REC114, BCAP29, ACAP1, GPHRB, LEMD2, PRRX1, CDC27, RNF11, DEK, ABCB8, FDPS, NOXO1, MRPS34, SMIM29, AKAP5, RNF151, RAB3IP, SERINC1, GABARAP, PPP1R36, RPS2, BNIP1, REEP1, SNX6, SHE, EXOSC10, BHLHE23, SC5D, ADORA3, PIK3CD, PRRT4, NPTN, EME2, GPR22, XPO1, ARHGAP32, SMAD7, TBX5, NTMT2, SLC18B1, CDC23, ANGEL1, SANBR, HR, NKX2-5, TSC2, DNASE1L2, SLC22A15, GPR155, BMP1, GBA1, ZNF518B, DVL2, HCN4, SLC39A5, SLC9C1, GMCL1, SEC24C, ECI1, TIA1, CCDC141, GBX1, CAMK2G, NPM3, HSF2, DHRS2, PPP2R3C, KIF20A, LZIC, PGP, TARDBP, SCRG1, RUMY1, KDM1B, PGD, CDK18, KCNE2, FAM149B1, PRORP, LRRC10, CDK5, KLHL38, MTSS1, RFLNA, MAB21L3, RAB44, ZC3H12D, BAZ2A, PLAU, SS18L1, ATP6V0E1, TIMCC, ASXL2, UST, ETF1, DNAAF5, SMIM11, TAC3, NGF, SHBG, CALHM3, C21orf140, RNF103, DENND3, APH1B, IMMT, GIMAP7, SYNM, LDB1, EFNA4-EFNA3, EFNB3, ACVR2B, SNRPG, SLC1A4, DUS4L, SAMD15, ARHGAP5, FBP2, SYNGR3, CABLES2, CLSTN1, CYP2W1, DOK2, HOMEZ, RPL35, PSMA7, BHLHE41, SP9, ZNF462, ATP5PB, TMEM176B, NDUFB9, BAZ1A, RPL32, CD8A, SCRN3, FAM161A, TRAPPC1, CCNF, MYOCD, BTRC, DUSP1, ST20-MTHFS, SLC22A17, TNFSF12, TBX3, RUNX1, SCN11A, CLIC6, MBD5, RAB26, POLR3D, PRKRA, GBF1, SLC9B1, EXOG, ATP5MC3, FHIP2B, GFRA2, ATAD2, MICAL3, TMEM256, CHRNB1, ABHD17C, NUB1, MYRFL, LYZ, NSF, MSRB1, OLA1, MLLT3, ZNF572, CD200, SPSB3, HMGA1, NBPF11, CRHR1, PKP2, MTHFD1, DRD5, TRIM46, SLC35F1, VIPAS39, HAND2, SLC16A13, GFRA3, NAT2, SLCO4A1, POFUT4, UBE4B, RILPL2, CLIP2, CLDN7, ZFHX2, MAIP1, MET, PMVK, TMEM183A, KCTD18, CCT2, MUC1, GTF2H3, FER1L6, PGPEP1L, MLST8, AHCYL2, ETS1, ANXA13, NTSR1, ARHGAP10, RAB1A, C3orf52, ST3GAL5, SLC35G6, PLN, IRF2BPL, PITX2, BRD8, TMUB1, WRAP53, RBP7, PIK3CA, XIRP1, TELO2, FAHD1, PIK3CG, NFKB1, SGPP1, SLC26A9, CASKIN1, TAF4, KCTD11, LHX2, RUSC1, ELOVL3, USP3, GCSAM, ASAH1, C6orf89, KCNJ2, DLG4, SLC4A2, GJB7, NLGN2, RASSF8, MKRN2
Column: 41467_2024_54296_MOESM17_ESM.xlsx-Figure_6b-Gene_name

Paper: PMC11576987 (part 4 of 5)
